Paper: PMC4452457
Source: Rummagene, which extracts columns of genes from supplementary tables. Genes are given as human symbols even where the study used another organism, and not in the table's order.

Column: v1.xml-Table_1-Gene
Genes (11): ABCB6 COL4A1 FBLN1 GCNT2 GDF6 OTX2 PNPT1 RARB SIX6 STRA6 VSX2
